Gene lists read by software from the paper's tables and supplementary files (Rummagene). Names were converted to human gene symbols, whatever the organism studied; row order is not kept.

Genes (8): AGBL3 CHRM2 CNTNAP2 HIPK2 NOBOX SVOPL TPK1 WEE2
Column: ejhg2010251a.nxml--Genes
Caption: 7. This locus achieved highly significant linkage under all three non-parametric models (max NPL=6.73, P=**4**)  SNPs that are in LD with associated haplotype300 kb downstream of FOXP2AGBL3CHRM2SVOPLHIPK2WEE2NOBOX (exon 3)TPK1CNTNAP2

Paper: PMC3110042
